Paper: PMC12482889
Gene lists read by software from the paper's tables and supplementary files (Rummagene). Names were converted to human gene symbols, whatever the organism studied; row order is not kept.

Column: 13287_2025_4627_MOESM1_ESM.docx-0-Genes
Genes (11): SOX7 ZIC2 ACTC1 SOX11 POU5F1 NANOG AFP KLF17 KLF4 SOX2 OTX2

Column: 13287_2025_4627_MOESM1_ESM.docx-1-Genes
Genes (14): ITGB4 HAND1 DES CRABP2 GATA3 PGF PAX6 KRT8 SDC1 ELF4 TEAD3 CDX2 PLET1 TBXT
